Gene lists read by software from the paper's tables and supplementary files (Rummagene). Names were converted to human gene symbols, whatever the organism studied; row order is not kept.

Genes (174): ADAM12, ADGRG5, AKAP12, ALOX5AP, ANXA3, APOBEC3A, ATOSA, ATP8B2, BHLHA15, BMP8B, C12orf75, C1QB, CA12, CADM1, CAPN2, CCL22, CCR10, CCR3, CCR4, CD14, CD27, CD5, CEP128, CHI3L1, CKAP4, CLPTM1L, COCH, COL18A1, COL4A4, CPA3, CPM, CPNE5, CR1, CRELD2, CSF3, CXCL1, CXCL10, CXCL3, CXCL5, CXCL8, CXCL9, DDOST, DERL3, DLL1, DPP4, DUSP5, EHD3, ELL2, ENPP3, EPAS1, EPX, F2R, F2RL3, F5, FABP3, FCER1A, FRZB, GAS6, GATA2, GATA3, GCSAML, GGH, GLCCI1, GNAQ, GPR15, GYG1, H1-2, HDC, HSP90B1, HSPA13, HSPA5, HSPB1, ICOS, IGLL5, IGSF3, IL19, IL1B, IL24, IL9, ITGB7, ITGB8, ITM2C, JCHAIN, KCNA2, KCNA3, KCNN3, KDELR2, KLF5, KLF7, LAMP3, LCP2, LPCAT2, LRP5, LSP1, LTA, MACROD2, MAF, MAN1A1, MET, MS4A2, MS4A3, MT2A, MYDGF, MYO1D, MZB1, NEIL1, NFE2, NLRP7, NUGGC, NXPE3, OSTC, P4HB, PALLD, PDIA4, PIM2, POU2AF1, PPIB, PRDM1, PRDX5, PRNP, PTGS2, RASSF6, RGS2, RHEX, RPN2, RPS26, RRBP1, RUNX1, S100A9, SATB1, SCAMP5, SCN3A, SDF2L1, SEC11C, SEL1L3, SEMA4A, SERPINB2, SERPINB7, SH2D1A, SHCBP1, SLC2A4RG, SLC44A1, SLC45A3, SLC7A8, SPARC, SPATS2, SPN, SRPRA, SSR3, SSR4, STRIP2, SYK, SYNPO2, TAL1, TENT5C, TFPI2, TGM2, THBD, THBS1, TMEM258, TNFRSF13B, TNFRSF17, TOR3A, TPST2, TRAM2, TRIB1, TXNDC11, TXNDC5, TYMS, UBE2J1, XBP1, ZBP1, ZNF506, ZNF618
Column: Table_2.XLS-גיליון1-General_Gene_Details
Caption: lymphocytes, between those incubated and not incubated with exosomes (combined as one group) (Table **S2**)  Click here for additional data file

Genes (173): ADAM12, ADGRG5, AKAP12, ALOX5AP, ANXA3, APOBEC3A, ATOSA, ATP8B2, BHLHA15, BMP8B, C12orf75, C1QB, CA12, CADM1, CAPN2, CCR10, CCR3, CCR4, CD14, CD27, CD5, CEP128, CHI3L1, CKAP4, CLPTM1L, COCH, COL18A1, COL4A4, CPA3, CPM, CPNE5, CR1, CRELD2, CSF3, CXCL1, CXCL10, CXCL3, CXCL5, CXCL8, CXCL9, DDOST, DERL3, DLL1, DPP4, DUSP5, EHD3, ELL2, ENPP3, EPAS1, EPX, F2R, F2RL3, F5, FABP3, FCER1A, FRZB, GAS6, GATA2, GATA3, GCSAML, GGH, GLCCI1, GNAQ, GPR15, GYG1, H1-2, HDC, HSP90B1, HSPA13, HSPA5, HSPB1, ICOS, IGLL5, IGSF3, IL19, IL1B, IL24, IL9, ITGB7, ITGB8, ITM2C, JCHAIN, KCNA2, KCNA3, KCNN3, KDELR2, KLF5, KLF7, LAMP3, LCP2, LPCAT2, LRP5, LSP1, LTA, MACROD2, MAF, MAN1A1, MET, MS4A2, MS4A3, MT2A, MYDGF, MYO1D, MZB1, NEIL1, NFE2, NLRP7, NUGGC, NXPE3, OSTC, P4HB, PALLD, PDIA4, PIM2, POU2AF1, PPIB, PRDM1, PRDX5, PRNP, PTGS2, RASSF6, RGS2, RHEX, RPN2, RPS26, RRBP1, RUNX1, S100A9, SATB1, SCAMP5, SCN3A, SDF2L1, SEC11C, SEL1L3, SEMA4A, SERPINB2, SERPINB7, SH2D1A, SHCBP1, SLC2A4RG, SLC44A1, SLC45A3, SLC7A8, SPARC, SPATS2, SPN, SRPRA, SSR3, SSR4, STRIP2, SYK, SYNPO2, TAL1, TENT5C, TFPI2, TGM2, THBD, THBS1, TMEM258, TNFRSF13B, TNFRSF17, TOR3A, TPST2, TRAM2, TRIB1, TXNDC11, TXNDC5, TYMS, UBE2J1, XBP1, ZBP1, ZNF506, ZNF618
Column: Table_2.XLS-גיליון1-Unnamed_1
Caption: lymphocytes, between those incubated and not incubated with exosomes (combined as one group) (Table **S2**)  Click here for additional data file

Paper: PMC6308164
